Paper: PMC12541587
Source: Rummagene, which extracts columns of genes from supplementary tables. Genes are given as human symbols even where the study used another organism, and not in the table's order.

Column: mmc1.pdf-1-CYP450
Genes (5): CYP1A2, CYP2C19, CYP2C9, CYP2D6, CYP3A4
